Source: Rummagene, which extracts columns of genes from supplementary tables. Genes are given as human symbols even where the study used another organism, and not in the table's order.

Genes (10): MYC GAPDH SLC2A1 CDH1 CAT HIF1A CCND1 SOD2 HK2 LDHA
Column: v1.xml-Table_1-Gene

Paper: PMC13664853
